Source: Rummagene, which extracts columns of genes from supplementary tables. Genes are given as human symbols even where the study used another organism, and not in the table's order.

Genes (2147): AAMP, AAR2, ABCD3, ABCE1, ABCF1, ABCF2, ABCF3, ABHD10, ABI2, ABRAXAS2, ABT1, ABTB1, ACACA, ACACB, ACAD8, ACADSB, ACBD3, ACTB, ACTBL2, ACTC1, ACTL6A, ACTN1, ACTN4, ACTR1A, ACTR2, ACTR3, ACTR6, ADAR, ADH5, ADNP, ADRM1, AFG2A, AFG3L2, AGGF1, AHCY, AHSA1, AHSG, AIFM1, AJUBA, AKAP1, AKAP12, AKAP13, AKAP8, AKAP8L, AKIRIN1, AKIRIN2, AKT1S1, ALB, ALDH18A1, ALDH3A2, ALKBH3, ALYREF, ANAPC1, ANAPC10, ANAPC13, ANAPC15, ANAPC16, ANAPC2, ANAPC4, ANAPC5, ANAPC7, ANGEL1, ANKFY1, ANKRD17, ANKRD28, ANKRD44, ANKRD50, ANKRD52, ANKRD54, ANKS1A, ANP32A, ANP32B, ANP32E, ANXA1, ANXA2, AP2M1, APBA3, APBB1, APBB2, APEH, APLP2, APMAP, APOBEC3B, APOBEC3C, APOBEC3F, APP, APTX, ARB2A, ARCN1, AREG, ARF4, ARFGAP1, ARHGAP12, ARHGAP27, ARHGEF10, ARHGEF2, ARHGEF35, ARHGEF5, ARHGEF7, ARID3A, ARIH1, ARIH2, ARK2N, ARL6IP4, ARMCX3, ARPC1B, ARPC4, ARRB2, ASB1, ASB3, ASCC1, ASCC2, ASCC3, ASDURF, ASF1A, ASPH, ASPSCR1, ATAD1, ATAD3A, ATAD3B, ATE1, ATF6, ATG3, ATP1A1, ATP1B1, ATP2A2, ATP5F1A, ATP5F1B, ATP5F1C, ATP5MK, ATRIP, AURKAIP1, AVEN, AZGP1, B3GALT6, B3GAT3, BABAM1, BABAM2, BACC1, BAG2, BAG4, BAIAP2, BANF1, BANK1, BAZ2A, BBX, BCCIP, BCKDK, BCLAF1, BCR, BEND3, BIN3, BMI1, BMS1, BOLA2, BOP1, BPTF, BRAP, BRCC3, BRD7, BRF1, BRI3BP, BRIX1, BRK1, BSDC1, BSG, BUB3, BYSL, BZW1, C11orf98, C12orf57, C1QBP, C1orf174, C1orf35, C5orf15, C5orf22, C5orf24, C8orf33, CACTIN, CAD, CALHM2, CALM1, CALR, CALU, CAMK1, CAMK2D, CAMSAP2, CANX, CAPN1, CAPN2, CAPNS1, CAPRIN1, CAPZA1, CAPZB, CARD8, CASC3, CASK, CAV1, CAVIN1, CAVIN3, CBL, CBLL1, CBX1, CBX3, CBX4, CBX5, CBX8, CCAR2, CCDC124, CCDC47, CCDC59, CCDC6, CCDC86, CCDC9, CCDC97, CCND1, CCT2, CCT3, CCT4, CCT5, CCT6A, CCT7, CCT8, CD2BP2, CD44, CDC123, CDC16, CDC23, CDC26, CDC27, CDC34, CDC37, CDC37L1, CDC42, CDC42EP1, CDC73, CDCP1, CDH1, CDH3, CDK11B, CDK4, CDK5RAP1, CDK5RAP3, CDK9, CDKN1A, CDR2L, CEBPB, CENPB, CEP170, CEP43, CEP44, CEP97, CERCAM, CERT1, CETN2, CFDP1, CFL1, CGGBP1, CHAF1B, CHAMP1, CHCHD1, CHCHD3, CHCHD4, CHD1, CHD1L, CHD3, CHD4, CHLSN, CHPF, CHST6, CHTF18, CHTF8, CIAO1, CIAO2A, CIAO2B, CIAPIN1, CKAP4, CKAP5, CLIC1, CLINT1, CLNS1A, CLP1, CLSPN, CLTC, CMSS1, CNBP, CNN2, CNN3, CNRIP1, COL12A1, COPA, COPB1, COPB2, COPE, COPG1, COPG2, COPRS, COPS2, COPS3, COPS4, COPS5, COPS6, COPS7A, COPS7B, COPS8, COPS9, COPZ1, CORO1B, CORO1C, COX4I1, COX5A, COX5B, COX6B1, COX6C, COX7A2L, COX7C, COXFA4, CPD, CPSF1, CPSF2, CPSF3, CPSF4, CPSF6, CPSF7, CPT1A, CPVL, CRBN, CRELD2, CRKL, CRTAP, CSDE1, CSNK1A1, CSNK2A1, CSNK2A2, CSNK2B, CSPG4, CSPG5, CSRNP1, CSTA, CSTB, CSTF1, CTC1, CTCF, CTDP1, CTNNA1, CTNNB1, CTNNBL1, CTNND1, CTPS1, CTR9, CTSB, CTSC, CTSD, CTSL, CTSZ, CTTN, CTU1, CTU2, CUL1, CUL7, CUL9, CWC22, CWC27, CWF19L2, CYB5B, CYB5R3, CYC1, CYFIP1, DAG1, DAGLA, DAP, DAP3, DARS1, DBN1, DBNL, DBR1, DBT, DCAF1, DCAF16, DCAF7, DCAF8, DCD, DCK, DCTN1, DCTN2, DCTPP1, DCUN1D4, DCUN1D5, DDA1, DDB1, DDB2, DDHD1, DDIT3, DDOST, DDRGK1, DDX17, DDX21, DDX23, DDX24, DDX28, DDX39B, DDX3X, DDX41, DDX42, DDX46, DDX47, DDX5, DDX52, DDX54, DDX55, DDX56, DEF8, DEK, DERL1, DGCR8, DHPS, DHRS2, DHX15, DHX16, DHX29, DHX30, DHX32, DHX36, DHX38, DHX57, DHX9, DIABLO, DICER1, DIMT1, DKC1, DLD, DLG1, DLST, DMKN, DNAAF10, DNAJA1, DNAJA2, DNAJA3, DNAJB11, DNAJB12, DNAJB6, DNAJC10, DNAJC11, DNAJC16, DNAJC21, DNAJC9, DNMBP, DNMT1, DOCK7, DOK1, DPH3, DPM1, DPY30, DR1, DRAP1, DRG2, DSCC1, DSP, DUS1L, DUS2, DUSP11, DYNLL1, DYNLL2, EAPP, EBNA1BP2, EDC4, EDEM2, EEF1A1, EEF1B2, EEF1D, EEF1G, EEF2, EEF2K, EFTUD2, EGFL7, EHMT2, EID1, EIF1AX, EIF1B, EIF2AK2, EIF2AK4, EIF2B1, EIF2B3, EIF2B4, EIF2S1, EIF2S2, EIF2S3, EIF3A, EIF3B, EIF3C, EIF3D, EIF3E, EIF3F, EIF3G, EIF3H, EIF3I, EIF3J, EIF3K, EIF3L, EIF3M, EIF4A1, EIF4A2, EIF4A3, EIF4B, EIF4E, EIF4G1, EIF5, EIF5A, EIF5A2, EIF5B, EIF6, ELAVL1, ELFN1, ELFN2, ELOA, ELOB, ELOC, ELOF1, ELP1, ELP2, ELP3, ELP4, ELP6, EMD, EML2, EML3, EML4, EMP3, ENG, ENTR1, EPB41L5, EPCAM, ERAL1, ERCC6, ERCC6L, ERCC8, ERGIC1, ERH, ERI1, ERLIN1, ERLIN2, ERO1A, ERP44, ERRFI1, ESF1, ESRP1, ETF1, ETV5, ETV6, EXD2, EXOG, EXOSC1, EXOSC10, EXOSC2, EXOSC3, EXOSC4, EXOSC5, EXOSC6, EXOSC7, EXOSC8, EXOSC9, EZR, F2RL1, FAAP100, FAF1, FAF2, FAM120A, FAM120B, FAM162A, FAM91A1, FANCB, FANCL, FAR1, FARP2, FASN, FASTKD2, FAT1, FAU, FBL, FBXL6, FBXO11, FBXO2, FBXO21, FBXO22, FBXO3, FBXO30, FBXO38, FBXO7, FCHSD1, FGF2, FHL3, FIP1L1, FIZ1, FKBP10, FKBP4, FKBP5, FKBP8, FKBP9, FLCN, FLG2, FLII, FLNA, FLYWCH1, FNBP1, FNBP1L, FNBP4, FOCAD, FRG1, FRYL, FTO, FTSJ1, FTSJ3, FXR1, G3BP1, G3BP2, GAA, GALNT2, GALNT3, GALNT5, GANAB, GAPDH, GAPVD1, GAR1, GARS1, GATAD2A, GATAD2B, GCSH, GDF15, GEMIN5, GFPT2, GGH, GGNBP2, GHITM, GIGYF1, GIGYF2, GLCE, GLG1, GLI4, GLRX3, GMEB1, GNB3, GNL1, GNL3, GNL3L, GNPTAB, GOLGA2, GOLIM4, GOLM1, GOLM2, GOPC, GPC1, GPC4, GPN1, GPN2, GPN3, GPRASP2, GPRC5A, GPS1, GRB2, GRSF1, GRWD1, GSDMD, GSN, GSPT1, GTF2A2, GTF2E1, GTF2E2, GTF2F1, GTF2F2, GTF2I, GTF3C1, GTF3C2, GTF3C3, GTF3C4, GTF3C5, GTPBP1, GTPBP10, GTPBP2, GTPBP4, GTSF1, GYS1, H1-0, H1-10, H1-4, H2AC20, H2AC21, H2AZ1, H2BC12, H2BC26, H3-3A, H3-7, H3C1, H3C15, H4C1, HACD3, HADHA, HADHB, HARS1, HARS2, HBA2, HBS1L, HDAC1, HDAC2, HDAC6, HDGF, HDGFL2, HDLBP, HEATR3, HECTD1, HECTD3, HECW1, HECW2, HELT, HERC2, HEXA, HEXB, HEXIM1, HEXIM2, HIGD1A, HLA-A, HLA-B, HLA-C, HMGA1, HMGA2, HMGB1, HMGB2, HNRNPA0, HNRNPA1, HNRNPA2B1, HNRNPA3, HNRNPAB, HNRNPC, HNRNPD, HNRNPDL, HNRNPF, HNRNPH1, HNRNPH2, HNRNPH3, HNRNPK, HNRNPL, HNRNPLL, HNRNPM, HNRNPR, HNRNPU, HNRNPUL1, HNRNPUL2, HOMER3, HOMEZ, HOXA11, HOXB6, HOXB7, HOXB8, HOXB9, HP1BP3, HPS6, HRNR, HS2ST1, HSD17B10, HSP90AA1, HSP90AB1, HSP90B1, HSPA1A, HSPA4, HSPA5, HSPA8, HSPA9, HSPB1, HSPD1, HSPH1, HTATSF1, HUWE1, IBTK, IER2, IFIT5, IFT172, IFT20, IFT27, IFT38, IFT54, IFT74, IFT80, IFT81, IGBP1, IGF2BP2, IGF2BP3, IGF2R, IK, ILF2, ILF3, IMP4, IMPACT, IMPDH2, INPP5K, INTS10, INTS13, INTS14, INTS5, INTS6, IPO11, IPO4, IPO5, IPO7, IPO8, IPO9, IQGAP1, IQGAP3, IRS1, ISYNA1, ITCH, ITGA3, ITPKC, ITPRID2, IVNS1ABP, IWS1, JUNB, JUP, KANK3, KAZN, KBTBD4, KBTBD7, KCNN4, KCTD1, KCTD15, KCTD17, KCTD2, KCTD5, KCTD6, KDELR2, KDM4A, KEAP1, KHDRBS1, KHDRBS3, KHNYN, KHSRP, KIF13B, KIF1C, KIF21A, KIF2A, KIF3A, KIF3B, KIF4A, KIFAP3, KIFBP, KLHL21, KLHL27, KLHL36, KPNA1, KPNA2, KPNA3, KPNA4, KPNA5, KPNA6, KPNB1, KRABD3, KRR1, KRT1, KRT10, KRT14, KRT15, KRT16, KRT17, KRT18, KRT19, KRT2, KRT36, KRT5, KRT6A, KRT6B, KRT8, KRT9, KTN1, L3MBTL3, LAMA5, LANCL2, LARP1, LARP1B, LARP4B, LARP7, LASP1, LDHA, LEMD2, LEO1, LGALS1, LGALS3BP, LGALS8, LGMN, LIG3, LIMA1, LIN7C, LLPH, LMNA, LMNB1, LONP1, LOXL2, LPIN3, LRPPRC, LRRC1, LRRC59, LRRFIP1, LSG1, LSM2, LSM3, LSM4, LSM6, LSM7, LSM8, LTBP3, LTBP4, LTV1, LUC7L, LUC7L2, LUC7L3, LYAR, LYRM4, LYZ, MACROH2A1, MACROH2A2, MAF1, MAFG, MAGEB2, MAGOH, MALSU1, MALT1, MAN1A1, MAN1A2, MAN1B1, MAP1B, MAP3K4, MAP4, MAP4K4, MAP7, MAP7D1, MAPK1, MAPK14, MAPRE1, MAPRE2, MAPRE3, MAT2A, MATR3, MAX, MBD1, MBD3, MCAT, MCCC1, MCCC2, MCM2, MCM3, MCM4, MCM5, MCM6, MCM7, MCMBP, MCU, MDC1, MDK, MDM4, MDN1, MELK, MEPCE, METTL15, METTL17, MEX3C, MFAP1, MFAP2, MGAT5, MICAL3, MICU3, MID1IP1, MIEF1, MIF, MINDY3, MINDY4, MIS18A, MKRN2, MLF2, MMAB, MMS19, MOB4, MOV10, MPHOSPH10, MPHOSPH6, MPLKIP, MRM1, MRM3, MRPL1, MRPL10, MRPL11, MRPL12, MRPL13, MRPL14, MRPL15, MRPL17, MRPL18, MRPL19, MRPL2, MRPL20, MRPL21, MRPL22, MRPL23, MRPL24, MRPL27, MRPL28, MRPL3, MRPL30, MRPL32, MRPL33, MRPL34, MRPL37, MRPL38, MRPL39, MRPL4, MRPL40, MRPL41, MRPL42, MRPL43, MRPL44, MRPL45, MRPL46, MRPL47, MRPL48, MRPL49, MRPL50, MRPL51, MRPL53, MRPL54, MRPL57, MRPL58, MRPL9, MRPS10, MRPS11, MRPS12, MRPS14, MRPS15, MRPS16, MRPS17, MRPS18A, MRPS18B, MRPS18C, MRPS2, MRPS21, MRPS22, MRPS23, MRPS24, MRPS25, MRPS26, MRPS27, MRPS28, MRPS30, MRPS31, MRPS33, MRPS34, MRPS35, MRPS5, MRPS6, MRPS7, MRPS9, MRTFB, MRTO4, MSH6, MT-CO1, MT-CO2, MT-CYB, MTA1, MTA2, MTA3, MTCL2, MTDH, MTERF1, MTERF3, MTERF4, MTIF2, MTMR3, MTNAP1, MTPAP, MTPN, MTREX, MTURN, MVP, MYBBP1A, MYL6, MYO10, MYO19, MYO1B, MYO1C, MYO5A, MYO5B, MYO9A, MYSM1, NAA30, NAA35, NAA38, NAA40, NACA, NACC1, NADK, NAE1, NAP1L1, NAP1L4, NAP1L5, NAPG, NARS1, NARS2, NASP, NAT10, NCAPH2, NCBP1, NCBP2, NCBP3, NCKAP1, NDE1, NDUFAB1, NDUFB9, NEDD4, NEDD4L, NEDD8, NEIL2, NEK1, NEK9, NELFA, NELFB, NELFCD, NELFE, NEMF, NEURL4, NFATC2, NFATC3, NFIA, NFIB, NFIC, NFIX, NFKB2, NFKBIA, NFKBIL1, NFS1, NFU1, NGRN, NHP2, NIBAN1, NIFK, NIPSNAP1, NIPSNAP2, NISCH, NKRF, NMD3, NME1, NMT1, NOA1, NOAZFP, NOB1, NOL3, NOL7, NOP10, NOP16, NOP2, NOP56, NOP58, NOP9, NOSIP, NPLOC4, NPM1, NPM3, NPW, NRDC, NRP1, NSFL1C, NSRP1, NSUN2, NSUN4, NSUN5, NT5C2, NT5DC2, NT5E, NTMT1, NUBP1, NUCKS1, NUCLEOLIN, NUDC, NUDCD1, NUDT21, NUMA1, NUP107, NUP133, NUP155, NUP160, NUP37, NUP43, NUP85, NUP98, OASL, OGDH, OGFOD1, OGFR, OIP5, OLA1, OSBPL8, P3H1, P3H3, P3H4, P4HA1, P4HB, PA2G4, PABIR2, PABPC1, PABPC4, PACSIN1, PACSIN2, PACSIN3, PAF1, PAGR1, PAIP1, PAK1IP1, PALS1, PARD3, PARN, PARP1, PARP2, PARP4, PARS2, PATJ, PATL1, PBK, PC, PCBP1, PCBP2, PCCA, PCCB, PCID2, PCMT1, PCNA, PDAP1, PDCD2L, PDCD4, PDCL, PDE12, PDE2A, PDIA3, PDIA4, PDIA6, PDLIM5, PDP1, PDP2, PDPR, PELO, PELP1, PES1, PEX14, PFDN2, PFDN6, PFN1, PFN2, PGAM5, PGRMC1, PHAX, PHB1, PHB2, PHC2, PHF5A, PHF8, PHGDH, PHLDB2, PICK1, PIH1D1, PIK3AP1, PITHD1, PJA2, PKM, PKN2, PKP3, PLCD3, PLCH1, PLEC, PLEKHH3, PLEKHM2, PLOD1, PLOD3, PLXNB1, PM20D2, PNKD, PNKP, PNO1, PNPLA6, PODXL, POGZ, POLA1, POLA2, POLB, POLE, POLE2, POLE3, POLE4, POLR1A, POLR1B, POLR1C, POLR1D, POLR1E, POLR1G, POLR2A, POLR2B, POLR2C, POLR2D, POLR2E, POLR2F, POLR2G, POLR2H, POLR2I, POLR2J, POLR2K, POLR2L, POLR2M, POLR3A, POLR3B, POLR3C, POLR3D, POLR3E, POLR3F, POLR3G, POLR3GL, POLR3H, POLR3K, POLRMT, POMP, POP1, POP4, POP7, PPFIBP1, PPIA, PPIB, PPIE, PPIH, PPIL3, PPIL4, PPM1G, PPM1M, PPME1, PPP1CA, PPP1CB, PPP1CC, PPP1R12A, PPP1R13L, PPP1R15A, PPP1R2, PPP1R9A, PPP1R9B, PPP2CA, PPP2CB, PPP2R1A, PPP2R1B, PPP2R2A, PPP2R2D, PPP2R5A, PPP2R5C, PPP2R5E, PPP3CA, PPP3R1, PPP4C, PPP4R1, PPP4R2, PPP4R3A, PPP4R3B, PPP6C, PPP6R1, PPP6R2, PPP6R3, PPTC7, PQBP1, PRC1, PRDX1, PRDX3, PRDX4, PRICKLE3, PRIM1, PRIM2, PRIMPOL, PRKCSH, PRKDC, PRKRA, PRMT1, PRMT2, PRMT5, PRPF19, PRPF3, PRPF31, PRPF38A, PRPF39, PRPF4, PRPF6, PRPF8, PRRC2A, PRRC2B, PRRC2C, PSAP, PSMA1, PSMA2, PSMA3, PSMA4, PSMA5, PSMA6, PSMA7, PSMB1, PSMB10, PSMB11, PSMB2, PSMB3, PSMB4, PSMB5, PSMB6, PSMB7, PSMB9, PSMC1, PSMC2, PSMC3, PSMC4, PSMC5, PSMC6, PSMD1, PSMD11, PSMD12, PSMD13, PSMD14, PSMD2, PSMD3, PSMD4, PSMD5, PSMD6, PSMD7, PSMD8, PSME1, PSME2, PSME3, PSME3IP1, PSME4, PSMF1, PSMG1, PSMG2, PTBP1, PTBP3, PTCD1, PTCD3, PTGES3, PTMA, PTMS, PTPN2, PTPN3, PTPRJ, PTRH1, PUF60, PUM1, PURA, PURB, PUS1, PUSL1, PWP1, PWP2, QPCTL, QSOX2, QTRT1, QTRT2, RAB11FIP4, RAB1B, RAB3GAP1, RAB3GAP2, RABGGTB, RACK1, RAD17, RAD21, RAD23B, RALY, RAN, RANBP10, RANBP2, RANBP6, RANGAP1, RBBP4, RBBP5, RBBP7, RBCK1, RBFA, RBFOX3, RBM10, RBM14, RBM28, RBM3, RBM33, RBM39, RBM5, RBM6, RBM8A, RBMX, RBMX2, RBPJ, RBX1, RCC1L, RCC2, RCL1, RCN1, RCN2, RECQL5, REPIN1, RFC1, RFC2, RFC3, RFC4, RFC5, RGPD1, RILPL1, RING1, RIOK1, RIOK2, RIOK3, RNF113A, RNF126, RNF138, RNF14, RNF181, RNF2, RNF216, RNF220, RNF31, RNF41, RNGTT, RNH1, RNMT, RO60, RPA1, RPA2, RPA3, RPAIN, RPAP1, RPAP2, RPAP3, RPL10, RPL10A, RPL11, RPL12, RPL13, RPL13A, RPL14, RPL15, RPL17, RPL18, RPL18A, RPL19, RPL21, RPL22, RPL22L1, RPL23, RPL23A, RPL24, RPL26, RPL27, RPL27A, RPL28, RPL29, RPL3, RPL30, RPL31, RPL32, RPL34, RPL35, RPL35A, RPL36, RPL36A, RPL36AL, RPL37A, RPL38, RPL4, RPL5, RPL6, RPL7, RPL7A, RPL7L1, RPL8, RPL9, RPLP0, RPLP1, RPLP2, RPN1, RPN2, RPP14, RPP21, RPP25L, RPP30, RPP38, RPP40, RPRD1A, RPS10, RPS11, RPS12, RPS13, RPS14, RPS15, RPS15A, RPS16, RPS17, RPS18, RPS19, RPS19BP1, RPS2, RPS20, RPS21, RPS23, RPS24, RPS25, RPS26, RPS27, RPS27A, RPS27L, RPS28, RPS29, RPS3, RPS3A, RPS4X, RPS5, RPS6, RPS6KA3, RPS7, RPS8, RPS9, RPSA, RPUSD3, RPUSD4, RRAGC, RRM1, RRP1, RRP12, RRP1B, RRP9, RSF1, RSL1D1, RSL24D1, RTN4, RTRAF, RUVBL1, RUVBL2, RWDD1, RWDD4, RYR3, S100A13, S100A16, S100A7, SACM1L, SAFB, SAP30BP, SARNP, SARS2, SART1, SART3, SAT1, SCG2, SCO2, SCPEP1, SCYL1, SCYL3, SDAD1, SDC1, SDC3, SDC4, SDF2L1, SDF4, SEC13, SEC16A, SEC23A, SEC23B, SEC24A, SEC24B, SEC24C, SEC24D, SEC61A1, SEC61A2, SEC61B, SEC62, SEC63, SECISBP2L, SEH1L, SELENOH, SENP3, SEPSECS, SERBP1, SERPINB9, SERPINC1, SERPINE2, SET, SETD2, SETD7, SETSIP, SF3A1, SF3A2, SF3A3, SF3B1, SF3B2, SF3B3, SF3B4, SF3B5, SF3B6, SFN, SFPQ, SFXN4, SGF29, SGPL1, SH3GL1, SHARPIN, SHCBP1, SHMT2, SIRT1, SKIC8, SKP1, SLAIN2, SLBP, SLC16A1, SLC16A3, SLC25A1, SLC25A11, SLC25A13, SLC25A22, SLC25A3, SLC25A5, SLC25A6, SLC30A7, SLC35E1, SLC39A4, SLC39A7, SLC3A2, SLC4A1AP, SLC67A1, SLC75A1, SLC7A5, SLC7A6OS, SLIRP, SLTM, SMAD3, SMARCA5, SMARCAD1, SMARCC1, SMC1A, SMC3, SMG6, SMN1, SMNDC1, SMU1, SMURF1, SMURF2, SND1, SNRNP200, SNRNP27, SNRNP40, SNRNP70, SNRPA, SNRPA1, SNRPB, SNRPB2, SNRPC, SNRPD1, SNRPD2, SNRPD3, SNRPE, SNRPF, SNU13, SNX16, SNX18, SNX27, SNX33, SNX9, SORL1, SPIDR, SPIN1, SPIRE2, SPOUT1, SPRR1B, SQOR, SQSTM1, SRGAP1, SRP14, SRP19, SRP54, SRP68, SRP72, SRP9, SRPK1, SRPK2, SRRM2, SRRT, SRSF1, SRSF10, SRSF11, SRSF2, SRSF3, SRSF6, SRSF7, SRSF9, SSB, SSBP1, SSR1, SSR4, SSRP1, SSU72, SSX2IP, STAU1, STAU2, STC2, STEEP1, STIM2, STK17B, STMN1, STMN3, STN1, STRAP, STRBP, STRIP1, STRN, STRN3, STRN4, SUB1, SUGP2, SUMO1, SUMO2, SUPT16H, SUPT4H1, SUPT5H, SUPT6H, SURF2, SURF6, SUZ12, SWSAP1, SYNCRIP, TACC1, TACC2, TAF1, TAF15, TAOK2, TARBP2, TARDBP, TARS1, TBC1D23, TBC1D4, TBC1D9B, TBCA, TBCD, TBL2, TBL3, TBP, TCF25, TCP1, TCP11L2, TDP1, TDP2, TEAD1, TECR, TEFM, TERF1, TFAM, TFB1M, TFB2M, TFCP2, TFRC, TGM2, THAP12, THAP7, THBS1, THEMIS2, THG1L, THRAP3, THUMPD1, THUMPD3, TIAM1, TIFA, TIMELESS, TIMM21, TIMM50, TIPIN, TJP1, TJP2, TJP3, TMA16, TMCO6, TMED10, TMED2, TMED4, TMED7, TMED9, TMEM126A, TMEM154, TMEM160, TMEM165, TMOD3, TMPO, TMPPE, TNFRSF6B, TNPO1, TOMM20, TONSL, TOP1, TOP3A, TPM2, TPM3, TPM4, TPP2, TPR, TRA2A, TRA2B, TRAFD1, TRIM2, TRIM25, TRIM26, TRIM28, TRIM41, TRIM44, TRIM56, TRIP10, TRIP12, TRIP4, TRIP6, TRIR, TRMT1, TRMT10A, TRMT10C, TRMT11, TRMT112, TRMT1L, TRMT6, TRMU, TRNAU1AP, TRNT1, TRUB1, TRUB2, TSN, TSNARE1, TSPYL1, TSR1, TSSC4, TTC27, TTC4, TUBA1B, TUBA1C, TUBA3E, TUBA4A, TUBA8, TUBAL3, TUBB, TUBB1, TUBB2A, TUBB2B, TUBB3, TUBB4A, TUBB4B, TUBB6, TUBB8, TUBB8B, TUBG1, TUFM, TUT1, TUT7, TXN, TXNDC5, TXNL1, TXNRD1, U2AF1, U2AF2, U2SURP, UBA3, UBAC2, UBASH3B, UBE2I, UBE2R2, UBE3A, UBE3C, UBP1, UBTF, UBXN1, UBXN7, UCHL5, UFD1, UFL1, UGGT1, UHRF1, UHRF2, UIMC1, UNC119B, UNC13B, UPF1, UQCC3, UQCR10, UQCRB, UQCRC1, UQCRC2, UQCRH, UQCRQ, URGCP, URI1, URM1, USO1, USP11, USP13, USP15, USP16, USP24, USP4, USP40, USP47, USP5, USP7, USP9X, UTP23, UTP25, UTP3, UTRN, UXS1, VANGL1, VAPA, VARS2, VCF1, VCP, VDAC1, VDAC2, VGF, VIRMA, VPS13A, VPS35, WAPL, WASHC2A, WASHC3, WASHC4, WASHC5, WBP4, WDHD1, WDR11, WDR12, WDR18, WDR3, WDR33, WDR36, WDR43, WDR55, WDR6, WDR77, WDR82, WDR83OS, WEE1, WRAP53, WRN, WRNIP1, WTAP, WWP1, WWP2, WWTR1, XIAP, XPC, XRCC1, XRCC4, XRCC5, XRCC6, XRN1, XRN2, XYLT2, YARS2, YBEY, YBX1, YBX3, YLPM1, YME1L1, YTHDC1, YTHDC2, YWHAB, YWHAE, YWHAG, YWHAH, YWHAQ, YWHAZ, YY1, ZBTB1, ZBTB10, ZBTB11, ZBTB14, ZBTB21, ZBTB43, ZBTB7A, ZBTB7B, ZBTB9, ZC2HC1A, ZC3H13, ZC3H18, ZC3H4, ZC3H6, ZC3H8, ZC3HAV1, ZCCHC8, ZCRB1, ZFP36L1, ZFP62, ZFP91, ZFR, ZFTA, ZFX, ZFYVE16, ZFYVE9, ZGPAT, ZKSCAN1, ZKSCAN3, ZKSCAN4, ZKSCAN8, ZNF121, ZNF16, ZNF189, ZNF207, ZNF236, ZNF239, ZNF24, ZNF250, ZNF280C, ZNF316, ZNF317, ZNF326, ZNF346, ZNF428, ZNF436, ZNF449, ZNF451, ZNF460, ZNF467, ZNF511, ZNF526, ZNF574, ZNF579, ZNF622, ZNF623, ZNF629, ZNF639, ZNF646, ZNF664, ZNF672, ZNF697, ZNF710, ZNF768, ZNF770, ZNF771, ZNF787, ZNF845, ZNF865, ZNFX1, ZNRD2, ZRANB2, ZRANB3, ZSCAN20, ZSCAN21, ZSCAN23, ZSCAN29, ZSCAN31, ZSWIM7
Column: NIHMS2194827-supplement-Data_S2.xlsx-10_PSMB4_nonXL_protein_ID-Gene

Paper: PMC13580404 (part 4 of 5)
